Gene lists read by software from the paper's tables and supplementary files (Rummagene). Names were converted to human gene symbols, whatever the organism studied; row order is not kept.

Genes (5): RPL21, RPL18, RPL24, RPL23, RPL22
Column: 41467_2022_Article_31006.nxml--Unnamed_5
Caption: presence of Ni(cod)2 (10 mol%) in toluene at 100 °C for 24 h (Table **3**)  Condition optimization for asymmetric ring-opening reaction of SCBs with alkyne 2aaL*L26L27L28L29L20

Paper: PMC9192776
